Gene lists read by software from the paper's tables and supplementary files (Rummagene). Names were converted to human gene symbols, whatever the organism studied; row order is not kept.

Genes (2206): MYL6, BAIAP2L1, PPOX, DZIP3, CIP2A, WASL, CARHSP1, HMBS, PJA2, SIMC1, FLYWCH2, SYAP1, TMEM106C, GPBP1, UBE2Q2, RPL37, ACTG1, CARF, SENP5, CNTLN, SRP9, LGALS1, CTSW, FBL, PAIP2, IL32, MXRA7, WFS1, OARD1, MYBL2, DNAH10, S100PBP, SLC9A6, ARFGAP3, AK7, HINFP, C8orf88, FBLN1, ZC3HC1, CD55, SPDYA, HIPK4, PLEKHB1, SSR4, SYTL3, ESD, MEGF11, STAU1, RACK1, DNAJA4, GCSH, WWOX, MAPT, NKAP, CHIC2, SFT2D2, TMEM243, CAPRIN2, NSFL1C, HSPD1, MLF1, SNW1, ANHX, HMG20B, TXN2, MAP4, TESMIN, GAB2, TMA7, SARNP, PDE8B, RPLP2, GNAS, ST13, FAM117B, GATM, CALCOCO2, CFAP300, SNRPD2, UPP1, ZCCHC9, COPE, FAM53B, LYRM1, STOML2, MAP1B, CENPU, SKIL, SAMD12, TUBG1, PDLIM7, GTF2B, MTREX, HSD17B12, BANK1, OAZ1, ZIC4, HSPA8, BRMS1, SNX2, DAAM1, CLIP4, PPIL1, ATAD3A, HNRNPA1, SLC6A20, SETX, CALHM6, RPL13A, ATP5MF, TOR1AIP1, PUM3, UBE2E2, ILF2, LAMTOR3, ADD2, LHFPL2, SEC22C, TCEAL4, NPM2, VPS29, VPS26A, ZNF652, HMGN2, ATP5ME, WDFY1, RFTN1, DYDC1, PRMT1, CFL1, KCNK9, PRKACB, MLEC, RWDD2B, DMAC1, SNRPD3, SPO11, PRDX4, ARG2, HMGB2, ASF1A, GIGYF2, CDK2AP1, SHLD1, ESX1, DPP6, ARGLU1, TMEM120A, DGKH, MIER1, ZNF593, CDK5RAP1, NR3C2, TBC1D28, ESCO1, TIMM17B, SELENOW, MED14, HELLS, RPL27, GSTK1, FIBCD1, NUDT11, CUX1, MND1, REX1BD, COPS5, MRPL34, TEX19, KPNA2, ZMAT1, HDHD3, IRF4, YTHDC2, SERPINI1, CLEC16A, CREB3L4, RYR3, PLEKHB2, EIF1, CIART, PSMG4, TEX30, SPRING1, TASOR, PITX2, KDM5A, DSCC1, WDSUB1, DCXR, NUDT15, CBX8, TMEM11, CFAP251, BBS9, LIMS2, PTPRK, NUP107, KCTD19, SAXO2, CCDC6, EFCAB7, BBS7, RBM3, FSTL1, CCDC88C, HERC2, FAIM2, GDE1, FYTTD1, SMYD3, PITHD1, ELOF1, YPEL1, ATOX1, HMGA1, TDRD1, ACTL8, DPM3, CELF2, KLHL42, PLK1, EYA3, ZNF57, DEPDC1, RPL37A, ZCCHC7, RAD51AP2, NONO, KIF9, RPL10A, PEG10, AMBP, H2AC1, SDC2, CCNE2, GOLT1B, DYNLRB1, ELOVL6, GAPDH, HID1, CDC5L, ZNF606, TEX12, RSRP1, WIPF3, MAPK13, CALB2, NSUN5, FAM120C, FSTL4, COG4, ANP32E, DGKB, RNF212B, C10orf88, KRT18, CHMP2A, SLC25A17, DEF8, CDK5RAP3, SHKBP1, PPID, XRCC5, PHF7, BCAP29, DNAH9, NEDD4L, SND1, SYCP2L, RUVBL2, ZNF770, NLRP7, CDC42, GOT2, CLUL1, SPDL1, OTUB1, UBE2D3, DCTN1, GMPS, RNF34, JPH2, LOXL2, SEPTIN10, RPS26, PRPSAP1, NAALAD2, HSP90AA1, PAFAH1B3, RPS18, PRDM9, CHGB, DMD, VGLL4, RNF138, SLC25A31, MDH1B, CAND2, CEP57L1, ATP2C2, H4C3, EDF1, TNIP1, APRT, TMCO1, PSMD1, ANKRD62, NDUFA9, KIF13B, COMMD9, MPV17L2, JAZF1, HFM1, ATP5F1B, AGTRAP, TUBB8, TESC, ADCY9, BRME1, FTL, LCLAT1, AIF1L, GET3, KLHL21, MEIOC, NGRN, ZHX3, SIVA1, SH3BGR, METAP1, POMZP3, NME3, SET, NFKB2, NME1, POLR2J, BRK1, BTG4, THAP7, HINT2, NSG1, GDPD1, PTBP2, PLEKHJ1, DKC1, CIAPIN1, TCHP, NDUFB6, SKP2, PCMT1, NBPF8, TBCCD1, RPL5, EIF4A2, AGO2, MOV10, PNPLA4, EIF5B, ARPP19, SYNGR4, NT5DC1, EIF2AK2, MCM4, PBK, C2orf81, DEDD, KLF7, NPFF, COPS7A, MAD2L1, SAE1, COX6B1, CCDC124, WIPF2, MDH2, RARRES2, BCAS3, FBXO5, FAM204A, ASH1L, BTBD10, EFNA1, HAUS7, UBA5, CXCL12, PGRMC1, GCNT2, ETFB, CFAP70, TMED2, HAP1, CABLES1, EBP, TKT, AARS1, NDUFA1, TRIAP1, POLR2L, ATP6V0B, CADPS2, RBL2, PTPDC1, KDELR2, NENF, PTRHD1, ZNF28, HMOX2, RNF20, TMTC4, RPS27, POGLUT1, AUNIP, NDUFB11, CAPN12, ARHGEF33, NDUFA11, RBKS, HOXB5, ITGB1, SLC29A1, EMG1, RRP9, NDUFS5, LRRFIP1, TBC1D5, AHSA1, RFESD, C9orf43, ATIC, CENPH, ELAVL2, EIF4ENIF1, F2, TUBA3C, FASN, TUBB, RGS2, TMED3, TUBA1C, RPS24, KHDC1, MRPL16, RPA1, PCDH15, CIMAP3, NRG4, ARIH2, SPCS1, ZNF883, GOPC, CCNA2, MAL2, KLHL35, HERC5, SNX10, CCDC83, CNTN4, SHOC1, MDH1, CRIP1, SMC3, RACGAP1, CRISPLD1, SAR1A, NOTCH2NLA, RAB5A, CIBAR1, GLE1, SPINT2, SLC20A1, FCHO1, OAZ2, ATP6V1F, GPX4, TP63, RAB28, ZNF44, BOP1, RCC1, GCNT3, PARD6B, PRXL2A, STARD6, DDX4, SRPRB, NCAPD2, ABCC9, LONP1, SELENOH, VPS35, DHCR24, TMEM232, PHYHIPL, GMNN, SUGP2, TBR1, MEGF9, RAD17, CD63, FOXP1, CFAP58, ADISSP, MCM3, MAN1A1, HHAT, E2F1, KIT, LACC1, RGS14, DENND1B, NDRG4, S100A10, PIH1D2, ZFP36L2, EXOSC8, MTRFR, SDHD, TRAPPC8, EXO1, MGAT5, GNB2, EIF2S1, SYCP3, SLC7A8, CCNI2, TUBA4A, SYCP1, PSTPIP1, MAB21L3, CD74, MRPS31, SPC25, THRB, PPIP5K2, RPL32, INTS14, CDH1, CCDC73, LAMP2, TET1, SPR, MIIP, CST6, EIF3H, PTK2, RBM41, NEK3, SHD, LCA5L, SH3GL3, SMIM15, CACYBP, MCTP1, MPC2, ZP2, SETD3, KASH5, MAP3K11, ARPC3, TIPRL, SYTL1, CFAP97, ADI1, MYH15, REEP6, DNM1L, SUDS3, FBXO32, YEATS2, CCT6A, SHCBP1, PAFAH1B2, PEX1, CSMD1, GALNT3, GPATCH11, PCID2, PRIM1, RAB5C, RNH1, POLR1C, LRPPRC, RC3H1, PBX1, USP37, HMGN3, KLHL8, SDC1, RPL18A, ZNF804A, AAGAB, SPRY1, COMMD3, SMIM30, UQCRB, TERB2, AK4, TRIM6, SHISA9, MAST4, ITGBL1, FAM9C, ALDH1A2, OXR1, MEIKIN, GABARAPL2, KIF11, GTF3A, ELOB, MAN1C1, C18orf63, JAK1, CALM2, SVIP, SALL4, CPSF3, CEP120, MVP, TXNDC17, ZWINT, MAP1LC3A, MBD1, EIF3I, HINT3, CKS1B, VCP, RAB3GAP1, STAT1, PALS2, GSS, ARMC8, MVK, H2AZ1, TMEM175, C4orf46, ITPR1, HHEX, VLDLR, COTL1, PFKL, USP9X, BTG3, SPTBN5, EIF3K, CHRNA3, KDM5B, DNAJB13, PRDX6, NUDT21, ZNF280B, PET100, WDR31, PPP1R11, BDP1, CTBP2, ARAP2, ZNF622, NANS, EFCAB13, BAG6, SNRNP40, CETN3, CIB1, WEE2, SPAG5, RPL30, CSTB, UFD1, ATP5PO, PDPN, DENND11, SAP18, HABP2, TLK1, ZNF711, KIF22, MAPRE1, ABHD12B, KRTCAP3, NDUFA7, BRCA1, LUZP1, C20orf96, DECR1, NPC2, TMEM123, BRD8, ATP5PB, FANCI, FBXO15, ME2, CHN1, TCL1A, ESRP1, CABYR, ZCCHC17, RNPEP, TMEM80, GIPC2, TAX1BP1, SOD1, EIF4EBP2, SGF29, EFCAB10, PDCL3, NDUFB9, OSBPL3, ERICH1, THTPA, SATB1, RNASEH2A, FAM227A, MED16, VDAC3, C17orf75, AKAP9, VIRMA, PDHB, NMI, BUB1B, GCDH, DDX24, NDUFAF3, MXD4, ENAH, PPP2R1A, IQCB1, YIF1B, DARS1, PSMD6, NUTF2, EZR, IGF2BP3, RUVBL1, NECAB1, ARHGAP9, PDGFRL, YIPF1, DNAAF9, LRRC49, SHCBP1L, RPS29, ATP11C, PTPMT1, CTSA, SLC4A1AP, RRM1, HK1, ID1, RPL36A, OXT, PAGE5, SARDH, MAGEB3, SLC44A2, AP2S1, GPI, DPPA4, MAPK12, CASP7, CNRIP1, ENO1, LYRM9, FGFR3, ZIC1, WFDC2, PRDX2, CLUH, SPCS2, RNF182, CKAP5, MRPL41, CEP250, TEFM, CPT2, GRN, SF3B2, SAMD4B, DRC9, ALG13, NTHL1, POLR2A, ARF5, RAB3IP, ADTRP, TAOK1, RAB27A, CACNA2D1, DNAH3, CCDC152, ACAT1, LMO7, ATG14, SLC35F2, PSMA5, TBCB, HSF2, YEATS4, TCP11, TAF5, POMC, TTC39A, PCCB, SPEN, PKP4, NLRP5, UBXN4, BCAS2, NMT2, LCMT1, CCND1, EEF2K, SLC25A4, HSPA4L, MB21D2, MRFAP1, FBXW12, TIMM17A, GNG4, ZDHHC2, FEZ2, PAIP1, RNASEH2C, LYPLA2, RPL15, ZNF541, VAT1, CFAP206, RPL28, NNAT, JADE3, TRIP13, JOSD2, FGGY, HEXIM1, AK9, ATP5MC1, SH3KBP1, SYTL2, ARHGAP20, CNDP2, TWF2, OTUD6A, SFI1, NUF2, P4HB, ITGA5, SF3B5, LYAR, SRRM2, SPMIP5, IGSF11, NR6A1, SRR, SPTBN2, AVEN, ZNF681, BMPR1B, SKAP2, CUTC, TEX264, MFF, RPS15, CENPF, TMEM255B, IFIH1, ZNF587B, RPSA, PSPC1, TMEM160, P4HA3, CTSB, MKI67, UBAP2, HACD3, GLRX3, GPT2, SNRPE, VAPA, STRADB, NSMCE1, ZFR, DBN1, LAGE3, MAJIN, TGFA, CDKN3, PFN4, LDHB, VKORC1, ABCC1, DPPA5, BAALC, GLRB, DNAH11, EPB41L5, PLPPR1, CCNI, CALU, MEIS1, RPL3, RPS14, CD59, AFG2A, WASF1, SKAP1, RIOK3, LRRC17, PCSK5, ARMC1, PUS7, COX6A1, ANKRD7, UBL7, RPS5, CLNS1A, RTCA, SMG1, TUT4, PLCG2, PON1, ANXA2, GPX1, NHP2, TCEAL3, MAGI1, KLHL24, TK1, C19orf53, GABRE, MGST2, LLGL2, ATPSCKMT, MKKS, NCBP2, TMSB15A, MCM7, SERINC2, PNKD, RPS3, ARHGAP45, TMF1, ARL1, ZRANB2, COLEC11, WASHC2A, TBCC, RIF1, NOBOX, RPL11, HSF2BP, ADCY5, CYP26A1, TMEM163, C5orf58, ABHD11, PKD1L3, RPS4X, TUBA1B, DMRTB1, KIF18A, TPTE, PFN2, LAD1, LPCAT2, ABCF2, PPT1, NUCLEOLIN, HCFC2, MCC, CFAP96, RUFY3, CNTRL, TOMM34, NDUFA13, CFAP68, CDT1, SIL1, TIPIN, SNRNP25, KIF5B, ARL4A, TLE6, POLE4, PPA1, DCDC2, CUL5, SMS, GSTZ1, MYOM2, FTCD, SIX1, VCX3A, TJP2, AHCY, ZNF83, MCM5, ZNF706, CDKN2C, CISD2, RPL8, PARP6, ESCO2, TRAPPC6A, OBSL1, GSDME, RNF8, FDXR, ITIH2, CLPTM1, SAP30, RASA1, C9orf78, PPDPF, MOCS2, PTTG1, TRAK1, UIMC1, SIGMAR1, COCH, CREBBP, TIPE3, RPS12, BLOC1S1, MARS1, RBMS2, INSC, STX8, TMEM256, TGFBR3, TRMT1L, VCX3B, TRUB1, RHOB, CNTNAP2, RPS11, CYFIP2, PAK2, HNRNPA1L2, GALK1, LIG1, DDX39A, RPL18, NOP10, WNK1, SDHB, ACO1, TBC1D1, UHRF1, NFATC3, RCN2, RPL39, TERB1, DPPA3, PIGT, DDX19B, RNF14, RARG, HERC6, DUT, KDM4D, CTSH, GDF9, PPCS, CKB, COL22A1, TCL1B, RPL9, UBE2T, DDX18, P2RX4, RASSF3, ALKBH7, MYO6, IER2, GPS1, SLC8A1, TXN, BEND4, C22orf23, PLS3, HTATIP2, SENP6, ATP6V1C1, SLC35A4, PHPT1, AFAP1, PCYOX1, GLRX, DHX40, SRM, CRISPLD2, ASZ1, PTOV1, TOR3A, ANXA7, CHD9, ABLIM2, CEP19, IFT57, RTF2, NUDT14, MTCH2, PTPN21, H2AC8, EPB41L4A, CHD2, HEXB, EMC2, SLC25A11, ABCE1, TYRO3, DMRTC2, CMC2, MAU2, ZFAND2A, ANAPC7, ATPAF2, MSL1, PRELID1, LSG1, FBLN2, SLC35A1, NOL7, AASS, RBM6, ZNF446, TGIF1, GLO1, PTGES3, PEX3, CHRNA7, COLGALT1, TPM3, SEC24D, RPL27A, ABLIM1, GDAP1, ADIPOR1, ENKUR, SLC23A2, TEX15, SLF2, CLSPN, GCA, PSMA2, CDC6, LAPTM4B, CCNB1IP1, SYCP2, NUP210L, HERPUD1, PREP, GCNA, BMPR2, LDHC, IFT25, AKR1B1, PAPOLG, KRT19, CNNM3, BID, RPS10, FLYWCH1, SPESP1, MFSD6, TMEM98, M6PR, IAH1, ECI2, IFT81, CYP20A1, RPS3A, CBFA2T3, RNF181, B3GNT2, ADSL, CAPZB, SMC1B, PRAME, RPL7A, FAF2, CCT5, SEPTIN6, UNG, RECK, JARID2, BANF1, SCML2, ENHO, SDHA, RRP36, KDM1B, RNF19B, NOSIP, GPLD1, NCAPG, CHORDC1, CHEK2, SKIC8, BORCS5, FAM114A1, NLRP2, POLN, MLH3, SLC39A4, DSN1, MIEN1, RNF168, MAT2B, QPRT, EID3, AMN1, PSMB1, PRKD2, DLK1, IFI27L1, CAPZA2, ANKRD36, BCAS1, PON2, ANLN, NIN, TMSB10, ITGB3BP, MSMO1, SIGIRR, NLRP11, ACER3, TAF12, EIF1B, CNN3, NCOA5, DYNLT3, PIH1D1, NUDT1, GLB1L2, DNAJB9, PRKAG2, LAMTOR2, RUNX1T1, COX4I2, SH3GLB1, MYO1E, RBM44, METTL9, ABCA1, PA2G4, CST3, RPL23A, CCNB1, ARL2, HIGD1A, C18orf54, SLC29A4, H2AC25, RCN3, NLRP9, SDCBP, DMRTA2, LHB, JAG1, MEIS2, SPATA6L, BTAF1, SAR1B, ABCD3, GNG12, CDC42SE2, PGLS, NACA, VBP1, PRDX1, RANBP1, PGR, HOXA5, SFR1, RCAN3, GALNT13, BBS4, TMEM230, UPK3B, MCRS1, IFT88, PLEKHM2, GLIPR2, RGS22, STXBP1, NDUFA2, EPSTI1, COX5B, EPCAM, KIF20B, FKBP6, LRRC34, POLR2E, MYO10, CCDC7, TRAPPC2L, PHAF1, HORMAD1, POLR2G, DDX50, DUSP23, UBE2E3, SELENOM, HSPA4, NELFE, ANKRD31, H1-0, CAPG, EIF4EBP1, SGK1, SNAPC1, HOOK1, SF3A3, CCT6B, CHD1L, EIPR1, CIPC, TEX11, ATP5MC3, SLC37A4, FKBP3, FRMD3, C11orf65, CCDC90B, PFKP, DYSF, N4BP2L2, JKAMP, PTMS, BRDT, MTUS1, THRAP3, UNC13C, ZGLP1, MCUR1, ZP3, ABCA5, COX14, RTKN, PSMB5, RRAS2, RPL19, MNS1, SLC25A3, UQCRC1, RPS16, BCLAF1, KRIT1, ODF2L, MAP1S, CCDC122, BABAM1, PTRH1, TUBA4B, TBC1D17, AHI1, C1orf105, GABPB2, MED31, RPS21, DMRT1, KLF4, CFAP36, CCND2, RPS25, TMEM101, ANP32B, CLMB, ISYNA1, MSH4, ZNF99, HIGD2A, SPECC1, IGFBP2, TMEM120B, FIS1, ARHGAP10, RAD21L1, TMEM116, PATE2, UBL4A, FAM13A, FIGLA, FBXW4, AAMP, KLHL20, BIN1, MZT2A, PKP2, CCM2L, SOHLH1, SAP25, MCRIP1, FKBP4, ZNF318, SSU72, NDUFB2, TGM7, HSPA5, CEP41, TMEM70, ERO1B, PRPF40A, RPL14, GOLGA7, POLE3, GTF3C3, SNRPD1, IMPDH1, C6orf52, LSM7, RPL6, ARMC2, PLK2, DYDC2, SERPING1, NDUFB4, ZER1, BIN3, TAF9, STRAP, USP12, FAM107B, SLC25A26, GNG5, MAGT1, PSMB2, PSME1, ATAD3C, CTSD, LIMK2, CPVL, PGAM1, IFI30, GPAA1, CCT2, HESX1, MACF1, SLC38A8, RBBP8, KDM2A, TPM2, ARPC5, DPYSL2, CDC42SE1, LSM2, ARPC1B, CCZ1, PMAIP1, BEX3, FBXL20, BMPR1A, NID2, DRAP1, SERP2, TOP2A, NUDC, PGK1, NRXN3, SYPL1, NDUFS4, PDIK1L, CRTAP, COL17A1, TMEM14C, SMIM14, KMT2A, C5orf47, RAD9B, FAU, TBPL2, RHOC, MTX2, IFI16, SCGB3A2, SLC25A5, C11orf58, KLHL7, CUL1, VCX2, GINS1, MOSPD1, CCDC171, CDK4, CCNB3, MRPS16, RPL29, EEF1B2, CHD7, CRPPA, PECAM1, SLC35B4, ABHD3, H3-3B, GFUS, NCK2, LSM4, PIM2, TXLNB, ZFC3H1, KNL1, AKIRIN1, CSTF3, ECH1, SERPINE2, HSP90AB1, ID2, GPAT2, SNTB2, MFAP3L, MAGOHB, RPL13, BUB1, ATOSA, CRYZ, CIT, SENP1, TCTN1, DLX6, PPP1CA, MTAP, UBB, TDRD5, PNN, THAP10, NDE1, GRIK2, TSTD1, CCDC158, RFX5, FAM229B, NANOS3, TIMM29, RAN, RPL36AL, KIF21A, LRRIQ3, ALKBH2, PDE4D, HAUS1, ANK3, ADAMTS17, SNX9, RPL35A, SLC66A3, CCNDBP1, CBX3, ATXN10, TRIM77, MCM2, ASH2L, CTNS, RNF187, PHF13, TANK, SNU13, CTRB2, INPPL1, RPLP1, ATRX, UQCC3, PRR11, METAP2, ZNF428, CSPP1, DNMT1, GSTP1, CALR3, PPIG, VAMP8, U2SURP, SCML1, PABPC4, INCA1, PHTF1, C1orf146, SEL1L2, HDAC8, MGRN1, A4GALT, RPL41, ZNF737, CSF1R, MPP2, NIPBL, RPS23, IQSEC1, STK24, PWP1, SERINC3, PPP1R36, MORF4L1, TTF2, APEH, AFAP1L1, ZPBP2, FARP2, MIPEP, POLK, MRPS26, EIF2S2, THEM6, FAM161A, HSPE1, BSG, LSM14A, YIF1A, TENT5C, H2AJ, RBM15, HMGB1, VRK1, HSPA14, TLN2, MCMDC2, RPL10L, ERO1A, REC8, RPL31, FMN2, LRWD1, MTHFD2, SPTSSA, CHAF1A, KPNA7, SIGLEC10, ZNF215, ACOT2, CTNNAL1, IL23A, NCAPH, RPN1, ULK4, OSBPL8, LRRK1, SLC25A1, GSTA4, SCARB1, IL13RA2, GSAP, PITRM1, AP2M1, PRR19, SLMAP, APEX1, GPHRB, MTCH1, AP3M2, CNN2, PTCD3, UNKL, PHIP, STX18, ANO10, SPATA22, RHNO1, EMB, ANKRD27, COPB2, TIMM13, COPZ1, SNX6, ZNF766, HYLS1, CHLSN, PPIL6, DDHD2, PSMC3, TPR, FBXO7, TUBA3D, NDUFA12, POLD2, WDR47, UBE2G2, PARP1, BLVRA, LDHA, CCDC181, FAM178B, LDHAL6A, MATR3, ANKRD36B, BAG2, CAST, BORCS7, OSER1, CPT1C, DDX23, KLHL27, PDS5B, RPS19, CTPS1, TBCD, GAS2L3, ACTL6A, DAZAP2, HDAC2, TRAF2, BCAP31, BEND2, RIMKLB, MEAF6, CDC45, RBMX2, COXFA4L3, CNTD1, RPS13, NUDT9, ATP8A1, PSMB4, GPX3, HMCES, CCT7, IMP4, POLR3K, CCDC110, EML6, NIPA1, SLC71A1, DMC1, ATP6V1G1, MUC20, NUP188, POLRMT, VAMP5, CDH2, FDPS, ACOT7, SMARCA2, ITGAV, CHRAC1, PCM1, APLP1, COMMD4, SUPT16H, ERGIC3, G2E3, EEF1AKMT2, PADI6, ST3GAL4, GNB4, COX7A2L, EPRS1, ALDH5A1, UPF2, DNALI1, AURKA, GLIPR1L2, FAT1, CKLF, RAPH1, RFX6, TRIM28, SHQ1, FARP1, SNX11, ZBTB35, C14orf39, ATF2, FLNA, PSAT1, GRWD1, TRMT44, WDR1, COPS6, LRRC36, ABHD2, LYPD4, WDR54, HSPH1, CLDN10, HIKESHI, OSBPL10, LYST, TSN, C16orf95, IDH2, EAF1, CXorf58, ELK3, YTHDF2, CEP72, ERC1, LUZP4, RIBC2, P4HA2, SLC37A1, RPL26, MDK, SLIRP, FOXK1, BBLN, FIP1L1, CCDC150, UBXN11, EPB41L3, SH2D4A, PSMA7, CCBE1, NASP, HMGB3, RNF216, TBCA, PPP1R14A, HSD17B11, AFF1, OS9, CIAO2B, DYNLT2B, XRCC6, DTNB, USP6, SERPINF1, PSMB3, TUBA1A, EIF3L, SHMT1, MICAL2, LY6E, DYNLL1, MARCKSL1, GCAT, SMC6, MOB1A, PARP8, EEF1G, SYCE3, CAMK2G, NAPRT, ZFP64, C1QBP, EEF1A1, CHP1, NRIP3, CDCA7, MED7, HORMAD2, KANSL2, DIS3L, REV3L, DCK, FZD6, NEFH, UTP6, SYCE2, HLTF, PDE6D, HEY2, YWHAB, H1-4, LSM10, TPI1, TMEM107, IMMP1L, IHO1, GALNS, SYNCRIP, MACROH2A2, TBX3, LAMA2, ZDHHC4, TPO, POLR1H, XRCC2, ATP1B3, PDLIM1, MCOLN3, RASGRF1, TRAFD1, EYA2, SMARCA1, CCT3, PHYKPL, STMN1, SASS6, ACAA2, RALB, ZMYM5, CCDC93, KIF1A, BPTF, ZNF546, PSMB10, RPS2, FBXL5, FUNDC2, U2AF1, HAUS4, LBR, SERTAD3, CCDC85C, CAP1, ISCU, TIAM1, HJURP, SHISA5, ANXA6, RPL4, PLAAT3, DPP3, ERICH5, DRG2, CUTA, APOO, MISO1, EEF2, BCKDK, USP2, BOC, KDM6A, RUFY1, TXNRD1, PARK7, REXO2, POC1B, CYSTM1, HSPA1B, RBBP5, PFDN5, AKAP1, MFGE8, PHF8, MYCBP2, CYP19A1, RTN3, SCD, GABBR2, CANX, KIAA1549L, SLX4IP, STRA8, ZNF207, IFT56, TP53I13, PHEX, SQOR, DIP2C, TIMELESS, TECR, NFAT5, SUMO2, SLC7A11, SGMS2, RLF, ERI3, MAD2L2, ATAD5, DNAJC9, PSIP1, ATP6V1H, COMMD7, KLF5, ACTG2, IDH1, ATP5MC2, MSI1, COMMD10, RSU1, CDKL2, DUSP9, SPATA4, TMEM25, CFD, FBXO47, YWHAH, NSRP1, SERPINB9, USP32, BRD3, NME4, NFKBIA, ARL6, CFAP276, SLF1, CSRP2, RNF19A, B3GNT4, DNM2, NOLC1, WDR3, CSE1L, RTCB, FAM228B, SMCHD1, RAMP2, SPAG6, NMRAL1, SMIM20, CAVIN3, RPLP0, BHLHE40, RPS8, NAP1L1, RDX, CDK1, PDCD5, IDH3G, PCGF3, SRD5A3, WARS1, SHTN1, SPART, ALPL, PAGR1, YWHAE, FBXO16, DCTPP1, CCPG1, SLCO3A1, CASP3, TMEM14B, EI24, GNS, FDFT1, ARHGEF10, PSEN2, SRPK2, HYCC1, BAZ2B, SUCLG2, ARHGAP5, FBXO25, VAV3, CCT4, REL, APOC1, PCGF5, RPL10, MORN2, AP1S1, PSMA8, KIAA0930, SEC11A, GEMIN7, DDAH1, RBP1, COMMD8, UNC50, CBX1, IFT122, CCDC88A, API5, SH3GL2, SLC35G1, NMU, COQ10B, ACTN1, DLX5, ARHGAP18, CENPK, HOMER2, RARB, IMPDH2, TEX101, PRDX3, GUSB, UBXN8, NDC80, GLB1, APIP, BNC1, HVCN1, SERF2, HPRT1, MEI1, MYO7B, FBLN7, EFCAB5, PTMA, TP53BP1, HDAC6, PRPS2, BUD23, PAN2, PNLDC1, POLD1, LEAP2, MANF, SNX4, STRIP2, RPL22, ALDH9A1, RPS27L, BOLL, NGLY1, EPHX1, RBM17, RPL23, SYCE1, POR, RPL38, CRIPT, PTGR1, NLRP14, CAPZA1, RPN2, MPG, NDEL1, TERF1, EGFL7, MEIOB, RPL36, ARHGAP15, SEPTIN7, HLA-B, RPL35, ATG7, RELN, WASHC2C, UBE2C, PNRC1, ALDOA, ABCC4, SPTLC1, TUFM, NEIL2, GORASP2, ZCWPW1, TSEN34, MPHOSPH10, ACOT4, EIF3F, EWSR1, AGBL4, PIGP, PSMD10, RBBP6, RASL10A, MPST, OOSP2, RHOA, UBE2F, PSAP, RRM2, LIMA1, HYDIN, PHLDB1, PRDX5, STK31, TUBB2B, TRAF5, PDHA1, MYO5B, CDCA3, PIP5K1A, TPD52, RHOXF1, HSD17B10, ZNF503, PPP4R4, SLC7A3, GSTM3, KMT2C, PTPRU, CALM1, PHACTR3, TRIB3, RNF32, BCCIP, PGM1, TOB1, PSD3, NAA25, REEP1, VCX, RTRAF, PLEK2, SPIN1, GKAP1, RIIAD1, RPL34, NDUFB7, L1TD1, SNRPA, MGMT, STIP1, TIMM50, MAP3K13, TGS1, SLCO4A1, FHOD3, ZYX, SMAP1, NOL8, LRRC40, STYXL1, CCDC66, CSMD3, PFN1, TMEM17, LGALS3, PDPK1, ATP6AP1, AAMDC, LMO3, THRSP, TEDC2, PEBP1, C5orf34, RPS6, SETD9
Column: pgen.1009773.s006.xls-st1_2-ensembl_gene_id

Paper: PMC8428764 (part 2 of 4)
